Paper: PMC9354851
Gene lists read by software from the paper's tables and supplementary files (Rummagene). Names were converted to human gene symbols, whatever the organism studied; row order is not kept.

Column: Table1.docx-0-Gene_Name; Table2.DOCX-0-Gene_Name
Caption: Click here for additional data file
Genes (6): STS, HSPA1A, SPAM1, SLC16A7, GYS2, ATP1B1
